Paper: PMC12131615
Source: Rummagene, which extracts columns of genes from supplementary tables. Genes are given as human symbols even where the study used another organism, and not in the table's order.

Column: 12943_2025_2374_MOESM3_ESM.docx-0-348_Gene_Lists
Genes (34): ABL1, ARAF, AXIN1, BCR, CALR, CD274, CDK8, CREBBP, CXCR4, EED, ERG, FANCA, FGF23, FLT1, GID4, HGF, IKZF1, KDM5A, KMT2D, MAPK1, MKNK1, MUTYH, NKX2-1, P2RY8, PDCD1LG2, PMS2, PTCH1, RAD51C, RHOA, SDHD, SOCS1, SUFU, TNFAIP3, VHL

Column: 12943_2025_2374_MOESM3_ESM.docx-0-348_Gene_Lists_1
Genes (34): ACVR1B, ARFRP1, AXL, BRAF, CARD11, CD70, CDKN1A, CRKL, CYP17A1, EGFR, ERRFI1, FANCC, FGF3, FLT3, GNA11, H3C2, IL7R, KDM5C, KRAS, MCL1, MLH1, MYC, NOTCH1, NSD2, PAK5, PDGFRA, POLD1, PTEN, RAD51D, RICTOR, SETD2, SOX2, SYK, TNFRSF14

Column: 12943_2025_2374_MOESM3_ESM.docx-0-348_Gene_Lists_2
Genes (34): AKT1, ARID1A, BAP1, BRCA1, CASP8, CD74, CDKN1B, CRLF2, DAXX, EP300, ESR1, FANCG, FGF4, FOXL2, GNA13, HNF1A, INPP4B, KDM6A, LTK, MDM2, MPL, MYCL, NOTCH2, NSD3, PALB2, PDGFRB, POLE, PTPN11, RAD52, RIT1, SF3B1, SOX9, TBX3, TP53

Column: 12943_2025_2374_MOESM3_ESM.docx-0-348_Gene_Lists_3
Genes (34): AKT2, ARID2, BARD1, BRCA2, CBFB, CD79A, CDKN2A, CSF1R, DDR1, EPHA3, ETV1, FANCL, FGF6, FUBP1, GNAQ, HRAS, IRF2, KDR, LYN, MDM4, MRE11, MYCN, NOTCH3, PDK1, PPARG, PRKN, PTPRD, RAD54L, RNF43, SGK1, SPEN, TEK, TP63, WT1

Column: 12943_2025_2374_MOESM3_ESM.docx-0-348_Gene_Lists_4
Genes (33): AKT3, ASXL1, BCL2, BRD4, CBL, CD79B, CDKN2B, CSF3R, DDR2, EPHB1, ETV5, FAS, FGFR1, GABRA6, GNAS, HSD3B1, IRF4, KEAP1, MAF, MED12, MSH2, MYD88, NPM1, PARP1, PIK3C2B, PPP2R1A, PTPRO, RAF1, ROS1, SMAD2, SPOP, TSC1, XPO1

Column: 12943_2025_2374_MOESM3_ESM.docx-0-348_Gene_Lists_5
Genes (34): ALK, ATM, BCL2L1, BRIP1, CCND1, CDC73, CDKN2C, CTCF, DICER1, EPHB4, ETV6, FBXW7, FGFR2, GATA1, GRIN2A, ID3, IRS2, KEL, MAP2K1, MEF2B, MSH3, NBN, NRAS, PARP2, PIK3C2G, PPP2R2A, QKI, RARA, RPTOR, SMAD4, SRC, TERT, TSC2, XRCC2

Column: 12943_2025_2374_MOESM3_ESM.docx-0-348_Gene_Lists_6
Genes (34): ALOX12B, ATR, BCL2L2, BTG1, CCND2, CDH1, CEBPA, CTNNA1, DIS3, ERBB2, EWSR1, FGF10, FGFR3, GATA2, GRM3, IDH1, JAK1, KIT, MAP2K2, MEN1, MSH6, NF1, NT5C2, PARP3, PIK3CA, PRDM1, RAC1, RB1, RUNX1, SMARCA4, SRSF2, TET2, TSHR, ZNF217

Column: 12943_2025_2374_MOESM3_ESM.docx-0-348_Gene_Lists_7
Genes (34): AMER1, ATRX, BCL6, BTG2, CCND3, CDK12, CHEK1, CTNNB1, DNMT1, ERBB3, EZH2, FGF12, FGFR4, GATA3, GSK3B, IDH2, JAK2, KLHL6, MAP2K4, MERTK, MST1R, NF2, NTRK1, PAX5, PIK3CB, PREX2, RAD21, RBM10, SDHA, SMARCB1, STAG2, TGFBR2, TYRO3, ZNF703

Column: 12943_2025_2374_MOESM3_ESM.docx-0-348_Gene_Lists_8
Genes (33): APC, AURKA, BCOR, BTK, CCNE1, CDK4, CHEK2, CUL3, DNMT3A, ERBB4, EZR, FGF14, FH, GATA4, H3-3A, IGF1R, JAK3, KMT2A, MAP3K1, MET, MTAP, NFE2L2, NTRK2, PBRM1, PIK3R1, PRKAR1A, RAD51, REL, SDHB, SMO, STAT3, TIPARP, U2AF1

Column: 12943_2025_2374_MOESM3_ESM.docx-0-348_Gene_Lists_9
Genes (32): AR, AURKB, BCORL1, CD22, CDK6, CIC, CUL4A, DOT1L, ERCC4, FGF19, FLCN, GATA6, HDAC1, IKBKE, JUN, KMT2C, MAP3K13, MITF, MTOR, NFKBIA, NTRK3, PDCD1, PIM1, PRKCI, RAD51B, RET, SDHC, SNCAIP, STK11, TENT5C, TMPRSS2, VEGFA
